Paper: PMC5522221
Gene lists read by software from the paper's tables and supplementary files (Rummagene). Names were converted to human gene symbols, whatever the organism studied; row order is not kept.

Column: oncotarget-08-40090-s005.xls-32767_TFs-modes_for_K562-Unnamed_1
Genes (14): NFYB TAF1 BRF2 ELF1 CEBPD GTF2F1 ZBTB7A POLR2A ZNF274 REST PML HMGN3 UBTF CCNT2

Column: oncotarget-08-40090-s005.xls-32767_TFs-modes_for_K562-Unnamed_2
Genes (13): PML ZNF274 REST CEBPD NFYB HMGN3 UBTF TAF1 ZBTB7A POLR2A GTF2F1 CCNT2 ELF1

Column: oncotarget-08-40090-s005.xls-32767_TFs-modes_for_K562-Unnamed_3
Genes (12): ZNF274 GTF2F1 UBTF REST TAF1 POLR2A HMGN3 CEBPD ZBTB7A ELF1 PML NFYB

Column: oncotarget-08-40090-s005.xls-32767_TFs-modes_for_K562-Unnamed_4
Genes (11): HMGN3 TAF1 POLR2A UBTF NFYB ZBTB7A ZNF274 REST PML GTF2F1 ELF1

Column: oncotarget-08-40090-s005.xls-32767_TFs-modes_for_K562-Unnamed_5
Genes (10): PML HMGN3 REST UBTF POLR2A NFYB TAF1 GTF2F1 ZNF274 ZBTB7A

Column: oncotarget-08-40090-s005.xls-32767_TFs-modes_for_K562-Unnamed_6
Genes (9): ZBTB7A TAF1 HMGN3 NFYB ZNF274 POLR2A PML REST UBTF

Column: oncotarget-08-40090-s005.xls-32767_TFs-modes_for_K562-Unnamed_7
Genes (8): ZNF274 UBTF TAF1 ZBTB7A REST NFYB PML POLR2A

Column: oncotarget-08-40090-s005.xls-32767_TFs-modes_for_K562-Unnamed_8
Genes (7): ZNF274 UBTF POLR2A TAF1 REST ZBTB7A PML

Column: oncotarget-08-40090-s005.xls-32767_TFs-modes_for_K562-Unnamed_9
Genes (6): POLR2A TAF1 UBTF PML ZBTB7A ZNF274

Column: oncotarget-08-40090-s005.xls-32767_TFs-modes_for_K562-Unnamed_10
Genes (5): POLR2A ZNF274 TAF1 UBTF ZBTB7A

Column: oncotarget-08-40090-s003.xls-32767_TFs-modes_for_H1-Unnamed_1
Genes (15): POLR2A MAX SIX5 USF2 SUZ12 SP2 TCF12 JUND ATF2 CEBPB SP1 NRF1 SP4 REST GABPA

Column: oncotarget-08-40090-s003.xls-32767_TFs-modes_for_H1-Unnamed_2
Genes (14): SIX5 REST JUND SP2 CEBPB TCF12 USF2 SUZ12 GABPA POLR2A NRF1 SP1 SP4 MAX

Column: oncotarget-08-40090-s003.xls-32767_TFs-modes_for_H1-Unnamed_3
Genes (13): SP1 GABPA USF2 POLR2A SP4 NRF1 SP2 SIX5 MAX TCF12 JUND SUZ12 REST

Column: oncotarget-08-40090-s003.xls-32767_TFs-modes_for_H1-Unnamed_4
Genes (12): SP4 TCF12 JUND REST SUZ12 USF2 SP2 SP1 NRF1 SIX5 MAX POLR2A

Column: oncotarget-08-40090-s003.xls-32767_TFs-modes_for_H1-Unnamed_5
Genes (11): POLR2A SP1 TCF12 SIX5 NRF1 REST SUZ12 USF2 SP2 SP4 MAX

Column: oncotarget-08-40090-s003.xls-32767_TFs-modes_for_H1-Unnamed_6
Genes (10): SUZ12 REST TCF12 SP1 POLR2A NRF1 SIX5 USF2 SP4 SP2

Column: oncotarget-08-40090-s003.xls-32767_TFs-modes_for_H1-Unnamed_7
Genes (9): SP4 REST USF2 SIX5 POLR2A TCF12 SP1 SUZ12 SP2

Column: oncotarget-08-40090-s003.xls-32767_TFs-modes_for_H1-Unnamed_8
Genes (8): SUZ12 POLR2A TCF12 SP2 SP4 SP1 USF2 SIX5

Column: oncotarget-08-40090-s003.xls-32767_TFs-modes_for_H1-Unnamed_9
Genes (7): SP4 SP1 SUZ12 SP2 SIX5 USF2 TCF12

Column: oncotarget-08-40090-s003.xls-32767_TFs-modes_for_H1-Unnamed_10
Genes (6): SP2 TCF12 SUZ12 SP1 SP4 USF2

Column: oncotarget-08-40090-s003.xls-32767_TFs-modes_for_H1-Unnamed_11
Genes (5): SP2 USF2 SUZ12 TCF12 SP4

Column: oncotarget-08-40090-s002.doc-2-Transcription_factor
Caption: (R2) of the two models in 10-fold cross-validation are shown in Table 1 and **Supplementary file Table S1**
Genes (35): JUND BRF2 MXI1 BRCA1 GTF2F1 SUZ12 SP2 CEBPB HMGN3 POLR2A CEBPD SP1 ZBTB7A NFATC1 TCF12 SP4 SIX5 TCF3 ATF2 GABPA NFYB CTCF ZNF274 USF2 SUPT20H ELF1 REST USF1 MAX UBTF PML TAF1 CCNT2 IKZF1 NRF1

Column: oncotarget-08-40090-s004.xls-32767_TFs-modes_for_Gm12878-Unnamed_1
Genes (15): CTCF SIX5 GABPA NFYB ZNF274 NFATC1 SUPT20H JUND POLR2A USF1 BRCA1 MXI1 IKZF1 TCF3 USF2

Column: oncotarget-08-40090-s004.xls-32767_TFs-modes_for_Gm12878-Unnamed_2
Genes (14): MXI1 IKZF1 USF2 GABPA CTCF JUND ZNF274 POLR2A SIX5 NFATC1 USF1 NFYB TCF3 SUPT20H

Column: oncotarget-08-40090-s004.xls-32767_TFs-modes_for_Gm12878-Unnamed_3
Genes (13): IKZF1 MXI1 TCF3 POLR2A SUPT20H NFYB USF2 USF1 SIX5 JUND GABPA ZNF274 NFATC1

Column: oncotarget-08-40090-s004.xls-32767_TFs-modes_for_Gm12878-Unnamed_4
Genes (12): USF1 TCF3 POLR2A NFATC1 SUPT20H JUND ZNF274 USF2 NFYB MXI1 IKZF1 SIX5

Column: oncotarget-08-40090-s004.xls-32767_TFs-modes_for_Gm12878-Unnamed_5
Genes (11): SUPT20H TCF3 ZNF274 USF2 NFATC1 JUND USF1 MXI1 NFYB SIX5 POLR2A

Column: oncotarget-08-40090-s004.xls-32767_TFs-modes_for_Gm12878-Unnamed_6
Genes (10): NFATC1 MXI1 USF1 SIX5 USF2 TCF3 ZNF274 SUPT20H POLR2A NFYB

Column: oncotarget-08-40090-s004.xls-32767_TFs-modes_for_Gm12878-Unnamed_7
Genes (9): NFYB SIX5 NFATC1 TCF3 POLR2A ZNF274 SUPT20H USF2 USF1

Column: oncotarget-08-40090-s004.xls-32767_TFs-modes_for_Gm12878-Unnamed_8
Genes (8): TCF3 USF2 USF1 NFYB ZNF274 POLR2A SIX5 SUPT20H

Column: oncotarget-08-40090-s004.xls-32767_TFs-modes_for_Gm12878-Unnamed_9
Genes (7): SUPT20H USF1 ZNF274 POLR2A TCF3 SIX5 USF2

Column: oncotarget-08-40090-s004.xls-32767_TFs-modes_for_Gm12878-Unnamed_10
Genes (6): SUPT20H USF1 ZNF274 SIX5 USF2 TCF3

Column: oncotarget-08-40090-s004.xls-32767_TFs-modes_for_Gm12878-Unnamed_11
Genes (5): USF2 ZNF274 SUPT20H TCF3 USF1
